Source: Rummagene, which extracts columns of genes from supplementary tables. Genes are given as human symbols even where the study used another organism, and not in the table's order.

Genes (204): DOCK6, PNKP, CDK6, L1CAM, MAST1, RBPJ, RXYLT1, POMT1, POMK, AP4M1, SOX9, CDK5RAP2, ZNF335, SON, CHD8, STRADA, MACF1, POLR3B, KIF7, SHOC2, FIG4, SNAP29, ASPM, TBC1D24, CC2D2A, CHMP1A, FLNA, NPRL3, TRAIP, MPDZ, PLK4, EPG5, AKT3, NDE1, MED12, ATR, TCTN1, KIF11, STIL, NPRL2, GMPPB, LAMC3, RAB3GAP1, ADGRG1, ARL13B, DCHS1, TUBB3, HSD17B4, NCAPD2, MLYCD, AP4S1, DYNC1H1, NOTCH1, AHI1, WDR4, PRKACA, LRP2, ATP6V0A2, PAFAH1B1, GPC3, FLVCR2, NSDHL, PAX6, PI4KA, FLNB, LARGE1, COL18A1, RHEB, COL3A1, CEP63, FAT4, KIF2A, PIK3R2, ATRIP, FGFR3, SF3B4, CENPF, NCAPD3, DDX11, PCNT, FKRP, ERMARD, PRUNE1, B3GALNT2, CEP135, USP18, TUBGCP4, TUBB, SASS6, TMEM216, DEPDC5, MFSD2A, CNTNAP2, IBA57, MAP1B, PPP2R5D, TBC1D7, ACTB, CENPE, RAB3GAP2, PIK3CA, GNAQ, PTEN, NIN, CKAP2L, PHC1, CDK5, ARHGAP31, CRPPA, EML1, GRIN2B, SCN1A, INTS8, CRADD, SETD2, GPSM2, CEP152, PDHA1, B4GAT1, GRIN1, OFD1, DMRTA2, AP4E1, RAB18, AP1S2, TSC1, CDT1, TUBA1A, DNMT3A, NSMCE2, EED, DNA2, VPS13B, SRPX2, PLEKHG6, RIN2, KAT6B, EOMES, SRD5A3, POMGNT2, HNRNPK, TMTC3, KIF5C, RAB39B, KNL1, ATRX, TUBB2A, RELN, KIFBP, HERC1, ACTG1, LAMA2, SLC25A19, KATNB1, EZH2, RTTN, SUFU, SMO, ANKLE2, VLDLR, NEDD4L, PEX1, AP4B1, TUBG1, TUBA3E, IER3IP1, MTOR, RBBP8, BRWD3, CDC6, ASNS, RAC1, TSC2, DAG1, APC2, NFIX, CUL4B, EOGT, CRIPT, CIT, COL4A1, FH, DDX3X, ARFGEF2, DCX, CPAP, POMGNT1, GNAI2, MED17, NCAPH, PTCH1, PRKDC, FKTN, LAMB1, RAI1, DONSON, BICD2, NSD1, WDR62, COL4A2, CCND2, PPP1CB, POMT2, ATP1A2
Column: 41582_2020_395_MOESM2_ESM.xlsx-Supplementary_Table_2-Supplementary_Table_2_MCD-associated_genes
Caption: the importance of phenotype-guided interpretation of the test results are summarized in Supplementary Box **1**  Supplementary Box

Genes (206): LAMA2, AP1S2, NDE1, SLC25A19, VPS13B, KIF11, SASS6, TMEM216, NPRL3, PDHA1, GNAI2, ASNS, PIK3CA, PRKDC, POMGNT1, POMGNT2, RBBP8, IER3IP1, PCNT, RHEB, NPRL2, SCN1A, TUBB2A, ERMARD, PHC1, CUL4B, SNAP29, DCHS1, FGFR3, KAT6B, STRADA, PNKP, FLVCR2, OCLN, RAB3GAP2, PAX6, CDT1, COL4A2, TUBB2B, SHOC2, FLNA, ANKLE2, LAMC3, CEP135, TUBA1A, INTS8, CNTNAP2, AHI1, DCX, ATRIP, EZH2, WDR62, TUBG1, CC2D2A, SRD5A3, NIN, OFD1, HERC1, AP4B1, ACTB, EML1, TMTC3, CRIPT, MFSD2A, RAC1, TBC1D24, ARL13B, CEP63, MAP1B, FIG4, DMRTA2, CENPE, GPC3, NCAPD2, PPP1CB, L1CAM, TUBA3E, CHD8, POLR3B, SF3B4, CDK5, ATR, CENPF, RAB18, EED, BRWD3, NCAPD3, PPP2R5D, PEX1, ZNF335, DOCK6, VLDLR, POMT2, BICD2, NSD1, AP4M1, FKTN, CEP152, GRIN2B, NSDHL, KIF7, COL18A1, DDX11, DAG1, NCAPH, CRADD, APC2, LRP2, SMO, NFIX, GNAQ, EOGT, ACTG1, MACF1, DNA2, RBPJ, RAI1, TUBB, COL4A1, PLEKHG6, KATNB1, KNL1, COL3A1, TUBGCP4, SOX9, ATP1A2, TCTN1, FH, PTEN, DONSON, PRKACA, FAT4, KIF2A, GPSM2, SETD2, DEPDC5, ARHGAP31, FKRP, NSMCE2, POMT1, FLNB, MED17, EOMES, STIL, TBC1D7, SON, MPDZ, CDK6, DNMT3A, ARX, KIFBP, RELN, SUFU, USP18, SRPX2, B4GAT1, LARGE1, PTCH1, GMPPB, CPAP, TSC2, PRUNE1, IBA57, AKT3, CCND2, CKAP2L, MTOR, LAMB1, TSC1, NEDD4L, WDR4, RAB39B, KIF5C, POMK, CIT, ATRX, PIK3R2, ASPM, ARFGEF2, HNRNPK, AP4S1, PLK4, MAST1, EPG5, TUBB3, PAFAH1B1, AP4E1, RXYLT1, B3GALNT2, TRAIP, CDK5RAP2, MED12, PI4KA, MLYCD, DYNC1H1, RAB3GAP1, CHMP1A, DDX3X, RTTN, CDC6, HSD17B4, ATP6V0A2, GRIN1, CRPPA, RIN2, NOTCH1
Column: 41582_2020_395_MOESM2_ESM.xlsx-Supplementary_Table_2-Unnamed_1
Caption: the importance of phenotype-guided interpretation of the test results are summarized in Supplementary Box **1**  Supplementary Box

Genes (173): TSEN34, INPP5E, TCTN2, SMARCAL1, NPHP1, TRAIP, ORC1, CEP41, CTC1, RNASEH2C, TSEN2, TBC1D24, BRCA2, C2CD3, VPS13B, MRE11, ATAD3A, KDM5C, SPDL1, TCF4, ATAD3B, RNASET2, TREX1, XRCC4, PITX2, TCTN3, GLI2, NIN, ASXL3, TUBB4A, TRMT10A, PTCH1, ARHGAP31, SEPSECS, FOXG1, ARL13B, STAMBP, KIF7, RBBP8, B9D2, RPGRIP1L, RBM10, PSAT1, DENND5A, CASK, IFIH1, TCTN1, ZNF423, SIX3, ARNT2, INTU, TMEM216, NIPBL, ZIC1, AFG2A, CIT, LARP7, RTTN, ASXL1, FRMD4A, CDON, SHH, IBA57, SIN3A, SLC9A6, MECP2, PCNA, CSTB, TMEM67, MYCN, CTNND2, VRK1, POC1A, AMPD2, EOMES, AP3B2, ERCC6, CC2D1A, PYCR2, RTEL1, NEK1, CHD7, ARID1B, DKC1, B9D1, PLAA, ADA2, TMEM231, TINF2, KPTN, VPS53, AP4B1, PIGA, EIF2AK3, NDE1, RAD50, RAC1, KAT6A, CLP1, ORC6, TBC1D23, CTNNB1, PTF1A, EPG5, TBC1D20, TMEM237, WDR73, TSEN54, USP18, XRCC2, RNASEH2A, RARS2, LIG4, CTU2, TUBGCP6, CC2D2A, ERCC5, FOXC1, TGIF1, RPGRIP1, AP4E1, WDR62, FAM20C, CEP55, ZEB2, JAM3, ERCC2, BRCA1, CSPP1, TTC21B, DONSON, PCDH12, PRMT7, RNASEH2B, ORC4, RPL10, NPHP4, KIAA0586, ADAR, CEP290, KIF11, ZIC4, TMEM138, TSEN15, RHOBTB2, CNTNAP2, PPP1R15B, DHCR7, WDR81, TBCD, SRPX2, EXOSC3, UBE3A, OPHN1, CEP104, EFTUD2, SAMHD1, NSUN2, EMG1, WASHC5, MKS1, PDE6D, MSMO1, ERCC1, ERCC6L2, OFD1, DYRK1A, NBN, MID1, NHEJ1, AP4S1, RAI1, L1CAM
Column: 41582_2020_395_MOESM2_ESM.xlsx-Supplementary_Table_3-Supplementary_Table_3_Overview_of_the_genes_associated_with_syndromic_microcephaly
Caption: the importance of phenotype-guided interpretation of the test results are summarized in Supplementary Box **1**  Supplementary Box

Paper: PMC7790753
